Source: Rummagene, which extracts columns of genes from supplementary tables. Genes are given as human symbols even where the study used another organism, and not in the table's order.

Genes (915): FLRT3 AGPAT2 VWA1 LYPD6B LECT2 MRPS23 MYL7 LRRTM2 COPS7B PRB4 TAPT1 SYNGR4 NPC2 ALDH3B1 SLC5A6 SLC25A3 UEVLD RBL2 CMTM5 SYS1 PRPF39 NDUFS8 WDR74 TIAM2 MYSM1 ENO2 ATAD1 TRPM5 FAM199X PCDHA7 SLC15A4 TOPORS WASL HYAL3 TRIM44 STARD6 STX10 TRIM39 MYD88 COX7A2 PRPF38A SPIN1 MYO9A FRAT2 SMCHD1 DGAT2L6 PGGHG CD46 SMIM28 RGPD6 ZNF81 MTFP1 AVIL ZNF530 NFKBIA NHLRC1 SCEL SPIN4 RBM4B DCLRE1A GATA6 SIGIRR NDUFB1 EDEM2 NUFIP2 HAX1 GOLT1B ANXA3 SLC49A4 FBP1 TMEM87B CBY3 AAMP TMEM50B MMP24OS TMED1 NSUN7 SLC25A36 IFNGR2 CLK4 DNAJC4 MOB4 ACTL6A SPDYE5 BOLL DEDD2 WWC2 NGLY1 CCDC183 PANX2 HLA-DMA SNX13 VDAC3 TIGAR SPDYE1 SOWAHC UBE2Q1 CATSPERE KCNC3 ARID4B PSMB8 TBC1D8B DDX5 MANEA PTPRF NANOS3 ZNF415 HDIP1 APCDD1 PHAX DVL3 PTRHD1 DRD1 TOM1 ARHGEF37 UTP3 ARHGEF16 ADI1 CLHC1 SLC7A3 SLC25A5 VDAC2 COX6A2 CERCAM RAB23 FBXO4 HAP1 SLC35C1 PGLYRP1 ARID2 BSPRY COA8 C2orf68 C15orf62 PROSER2 TDRD12 RFC1 FSIP2 SMCP ZNF727 SENP3 ELP5 CCNJ SETD6 GCLM PLET1 CWC25 NBEAL2 SCO1 CSRNP1 STX17 ALG2 NOP16 OR2A7 PAN2 ATP5MC3 CT55 PDHA1 SPATA32 GALNT12 FSCN3 NUP54 ATP5ME RBAK TAT NFAT5 TGS1 COL5A2 C4BPA MOAP1 ZNF319 SUSD3 ACCS COL9A3 ECI1 MECR AHCTF1 EPB41L4A RAC1 ZNF878 NHLRC3 UQCRFS1 B3GNT7 FAABTP ETNK2 BRIX1 IAH1 CAPZA1 UCP1 TIGD7 GPX5 IL1RAP HTATIP2 TACR3 ATN1 RUBCN GSTT2B DAD1 NEK9 CYP3A5 SPMIP11 RAB2B IDI1 PGBD2 SCPEP1 EDN2 KIF12 ZBED11 BCS1L FGFRL1 SAP25 C9orf43 ARF1 CISD3 LRRN4 IL17RE KMO MTHFD1 TNNC1 SPOPL TWSG1 NLRC4 MMADHC CACFD1 ASB10 TMPRSS5 TULP1 ZSCAN16 PATZ1 SUPT20H RNF167 KCNMB3 CABYR ELF3 TDRP DLG3 TMC4 AMIGO1 DSG2 AS3MT SMCO1 CREG1 SLC22A4 KCNMB2 POMK PIGK NDUFA3 KAT5 TMEM167A SECTM1 CRELD2 MIA MAOB SPOUT1 HSPB1 KPTN ACTA1 C1orf56 ZNF568 TINAGL1 HBM ACSBG2 TCEAL9 UBE2M TMEM258 FAM185A ZNF614 PNPLA2 RWDD4 SCYL3 BZW1 GRHL2 TRMT10B VCX3B NUDT12 GOLGA5 GTF2A1 SEC22B QNG1 TAS2R3 PLP2 NOXO1 ANO8 ARHGEF26 STOML2 IFITM3 AGGF1 MSMO1 CXorf58 C8G HIKESHI PPP1R13L GSS TAC4 BCL9L VAPA LCN12 NLRX1 SPINT1 ZNF541 LACTB SLC35F5 ESRP2 ELOB MCAM ARHGAP24 ELMOD1 MOB3C MAGEE1 EIF4A3 DDX6 CYBC1 TIMCC PXN HMX2 LRRC61 SYPL1 ACAP1 FPGS RFK SPDYE17 SMAD2 TSPYL1 ABCB6 NTAN1 TRIM4 CHCHD2 TRIM74 PRL CFAP298 GNRHR ARG1 HSPBAP1 SELENOT VAMP3 PLPPR2 PLA2G4B ZMAT2 FGFR1OP2 BEX1 RABGGTA GABARAPL2 CES2 BUD23 BHMT CPB2 PCDHGB1 FAM156B GCNT3 PPIA SWAP70 DMTF1 ANAPC13 MYO1C CTSO QPCT CISH NHP2 EFHD2 TSTD1 SLK DCDC2 AASDH NR3C2 ATP5PD MAB21L4 TESK1 QPRT TLN1 ZIM2 RAB21 ANKRA2 NUP210L FDFT1 C17orf58 ELP2 RRP9 TNNT2 CPVL CCDC51 ISCA2 CCDC68 MEIS1 FERRY3 RBM27 MRPS18B CCDC120 ERMARD IL7R SNAPC5 LYSMD3 CCNG1 OR2B11 MMP23B ZNF485 USP45 NAA40 TCF25 YIPF2 KLHL28 SDS POPDC2 APPL1 TAF5L ABI1 FBXL22 SLC10A4 TMEM243 KRT72 TRIM5 CDH3 CBR3 SENP6 COG6 MRPL9 FAM229B CCDC71L PERP FLT3LG ACOT8 HPR SEPTIN1 PRXL2B MYL4 ZDHHC12 STARD3NL DNAJB9 GRAMD2B RPP21 GPA33 TMEM42 MPC2 ACADM KLHL7 FKBP14 SRSF11 IL18 SLC25A32 EDEM1 BLMH ALKBH3 MDP1 AVPI1 M6PR INTS12 CDC42SE2 GRB7 IRF2BP2 SYVN1 TFPT TMEM263 PYROXD2 HECTD3 SMUG1 KLC3 PROC HOOK2 TXNDC9 C1orf52 PMVK PTPN14 BOLA2 CLDN9 ZSCAN25 SLTM PLEKHA3 DHX29 GRHPR MBD3L1 AOC3 TUFT1 SLC9B1 ACBD6 GRPEL1 ITIH2 PEX12 ALG3 PRELID3A EXOG MGAT4D CXorf38 PYCARD PDCD6IP TMEM170B GOPC PUSL1 RIOX2 CMC4 TAF6 PDGFA NDUFB8 EVI5L KLK14 SEPTIN8 ANKRD34C CCZ1B AKR7A3 ZFAND2A C17orf75 C6orf52 ANGPTL6 ZNF761 SLC2A2 MRPL35 PRDM14 RNF146 POLR1E CELA2B CBX4 GTF3C4 ACTC1 PRSS35 SPEG KLK15 PPIL1 PSME2 TRIM61 PIAS1 ZNF780A WTIP PIGA SOX15 GRM2 LDLRAD2 INHBE ZBTB26 OXA1L UTP11 LARP1B BANF1 MAP3K4 IFI6 EIF4B FTSJ3 HACL2 PDE6G SMDT1 PPP1R14B SLC25A6 TCTA SCOC OPN1SW ATP5PO STON1-GTF2A1L OR2T2 CSKMT ZNF292 VAMP5 MORN4 RNF114 BLOC1S6 BKGD OR1L8 COASY ABHD10 HNRNPH1 RCE1 HECA NRBP2 HERC3 CPSF7 ZNF217 TBC1D26 EBP DNAJC14 SLC9A8 PHF11 SNRNP48 TPRKB DARS2 ISOC2 TMEM200B LRRC14 DPH5 CLDN8 RBM8A ZC3H15 DNAJC28 ARL6IP6 ZNF613 THUMPD1 SCAMP2 MROH6 CWC22 MST1R STARD5 FITM1 TMEM39A CTNS AUP1 KLRK1 TCEAL7 RANBP1 PPP1R9A NAPG GZF1 ELMOD2 ITGB8 ZBTB24 REPIN1 NAPA USO1 NOX1 TAP1 COX6C GORASP1 YWHAZ PHPT1 MRPL19 GUK1 ANKMY2 KRT18 IDNK MACC1 SDAD1 SPRTN USP47 RASSF7 BCAS4 GMFB PHC3 MIS18A AP4E1 RGSL1 TMED4 NUMBL TMEM106C FAM217A TALDO1 WASHC3 CRELD1 FLG SPATS2L CITED1 PUF60 UQCR10 PRDX3 HIRA TRIM17 CD151 PAPOLA IQGAP1 MMP19 ZNF585B DDIT3 RBP5 LARGE2 FCRLB BEX3 ZFP14 NEDD8 C1R ILDR1 ZNF577 SPX COBLL1 MKKS TULP2 GYPB TRMT10A NUDT8 C1orf53 SH2D6 NLE1 HSPA14 SENP2 OVOL2 CNOT11 ZNF48 SLC39A13 EXOSC1 CA1 COPS4 ANKUB1 ANGPTL2 MAPK7 SELENOW SELENOF RHBDL1 ZNF430 ATP12A PTAR1 U2AF2 CAMK1 SLC25A34 CYB561A3 GET4 HDHD3 MOSMO MOCS2 ZNF410 ZFP69 SOX8 GTPBP2 AMOTL2 NGB KLHL36 PDGFC RBM12B PFN1 ETV3 GCOM1 SUMO1 ZNF302 FAAP20 MPP3 SUGP1 NDUFA2 SH2D5 EXOSC8 POLI SARS2 AMZ1 ZNF816 RBM38 SBF1 ZNF888 ZNF491 CRACR2B VPS33A STMND1 RRM2B MRPL49 HERC4 PLA2G4F DALRD3 EGLN3 RPUSD3 TMEM138 AKAP7 SLX1B ARHGAP8 TIGD5 PAPOLG WDR72 C16orf78 CLK3 NDUFA6 UBE2A CRIP1 GLRB CTSD CDC42SE1 PLEKHN1 IZUMO1 CLCC1 KPNA7 ALG14 HSP90B1 KRABD1 SDE2 SDF4 HDDC2 PARP14 DIRAS3 THSD4 TRAM1 SIRT6 SLC7A1 RDH11 SPDYE2B DOP1A CNKSR1 TRIM33 RNF19B EMG1 BOLA2B C1GALT1C1 HBA2 COPE CA3 ATL3 ERVFRD-1 SRSF10 RYK AREL1 ENHO CHDH TEDC2 SACK1G ZNF677 SPATA7 ASPSCR1 FAM76A ZBP1 HCCS SLC50A1 ATP6V1D MR1 DNMT3B PCDHB2 FAM161B PRKCI WDR88 CMTM6 DSTN TFR2 CHRAC1 LRRC58 ACD SP9 WDR41 FAM90A1 EXD2 MYRF UBXN8 ZBTB6 RFPL2 ATE1 E4F1 COMTD1 TSPAN6 ECHDC1 ENGASE CARF FKBP2 EVPL PSTK MPHOSPH8 PWP2 PPP2R3B ZNF655 NIPSNAP3A RBM23 HSPA1A ZNF384 ZNF585A BLOC1S1 SMAP1 ITGA7 MCRS1 RNF41 RALBP1 ZNF266 CTSH C1RL CKAP4 GNB2 C19orf81 UQCRQ TMEM214 SCHIP1 CUL7 RAD50 KRTCAP3 ALAD RNF126 CA13 ADCY7 FBH1 CAMKMT GMPS AFG3L2 LARP4 RAPH1 PSMD8 USP6 IL37 CNIH4 CASTOR1 CRAT PNMA3 HTR3C AGER RSRP1 PPP1R14A C16orf86 ZPBP SOD2 THAP9 ARMC6 ZNF277 GP1BA AKAP9 CALM2 ATP7A PTGR2 CPOX TADA2B OXSM MAP3K12 TUBA3D CATSPER4 RALGPS1 CARNS1 RHOF ATG101 RNASE4 DNAJA1 SFXN2 C6orf136 UFL1 MIMS2 TGFBR2 IGF2BP3 PLN SDHAF4 ZNF7 IL15 SIRT3 SLC46A1 USE1 POTEJ TRIM26 GUCD1 PSMD10 EIF3G AMT OR2A14 ARHGAP26 LRP10 CTRL PWWP3A MED29 CROT
Column: 41593_2026_2432_MOESM2_ESM.xlsx-Supplementary_Table_4-Unnamed_63

Genes (683): TMEM107 BEX5 NFIX P4HB AAMDC NCKAP5L PPARA SULT1A1 IL40 FBXO22 CBLN4 ITGA8 TMED8 GZMA LTK WDTC1 TEX12 C1orf141 TMEM250 DNMT3A HSD17B3 KCNK5 PXDNL ADAM28 SLC35D2 ERFL MATN2 MAEA PYM1 FBXL20 ZNF880 CLEC4F SND1 CCT6B RMDN3 SNX3 NPIPB4 GLYATL3 RABGEF1 GPR27 IL10RB PC BLOC1S3 ANP32A TXNDC12 AZU1 NPB CUL9 PDP1 TSPAN17 SPMIP7 SH3GL1 IRX6 SNX17 PRRC2B LTBP3 CYB5D2 RAB5A EIF1AD NR2E3 PTPN1 SREBF2 UQCC5 OSBPL5 SPATA31H1 PPP1CA NUTM2D GDPD1 TMBIM1 COMMD4 PFKL ABHD1 ODF2 MTRR ACBD4 SLC2A5 RPS6KB1 P2RY11 RAB22A CCDC80 ARAP2 CTRC OR9Q2 TRHR TCN2 CCDC22 SLC6A4 RIN1 LOXL1 ANXA6 WNT5A DUSP22 VIT TMEM120B DRICH1 POLDIP3 R3HDM2 MED15 BTBD9 TXLNG CDIP1 NXF2B THAP3 USF1 CHST1 CLEC11A BCAP31 SRPX CPNE5 PPP5C FAAH LRCH4 SLC39A5 C4orf36 PPP1R10 CRISPLD2 ITGB6 SART3 PPM1N OCRL TNRC6B TMEM120A OR2AT4 CHRNB4 INPP5B PFKFB2 GRIK4 CCDC3 TMEM234 ELAC1 AKT1 TEX48 FNDC1 ZNF189 AP3D1 TRIM37 C5orf15 INSR GAD2 SLC44A2 TBC1D10A FAM3D L3MBTL1 VAMP2 DCAKD PHKA1 AMDHD1 NAA35 ZNF512B INO80B MINDY4 UPF1 SARDH C14orf39 TAOK3 DNAJC3 POLG2 CES1 UBE2D4 MYO15B CATSPERD NAA25 NUPR1 PLEKHG6 ASL ZNF230 BCLAF3 GEMIN4 ARHGEF28 SSUH2 MEGF11 PDZD2 PRDM16 F8 KCTD18 NANS OMA1 SDC2 SAFB2 ZFP42 ZSWIM1 ZNF586 CEACAM20 CCDC86 SNX1 RCBTB1 ATG3 GLYCTK VPS26B RHBG EFCAB3 PDP2 KLC4 KHSRP SLC5A3 DUX4 GANAB KDM5C FXYD2 TPST1 RPS6KB2 BAIAP2 CYBRD1 NOMO3 ASMTL CERS4 ZNF205 ARPC4 ZC3H8 DRD4 POLL CTDNEP1 INMT HABP4 SLC22A6 ESRRA AGXT2 IQSEC2 GARIN4 MC1R HHAT BGLAP WSCD2 CA9 FDXR ZFYVE9 ZDHHC1 NIPSNAP3B HTT RETREG2 ZNF580 PRRG2 ELK4 TCAF2 STAC2 PTCD1 CALB2 CHRDL2 CNNM2 SLC28A3 GOLGA6L9 DAPK2 CDH26 JSRP1 PGS1 SPMIP5 WNT11 ZMAT1 MYO5B KCTD14 RHOC ECH1 CTNNA1 RSF1 PLEKHM1 AQP4 MELTF FRAT1 ELP1 NUDCD3 FAM222B TYW1B SUMO4 HMGB1 TMEM91 ZSCAN23 SHOX RPN1 PYGM L2HGDH IFITM10 SHISAL1 TLK2 ARHGEF1 INO80C SRPK2 CPXM1 STT3A TRIP4 SLX4 DRD3 TECTB TAF4 NAPB MCF2L NR2E1 YIPF1 ATG16L1 MBD2 UCN ARHGAP35 PDE4A PGM5 ZNF587 P2RY1 NUP88 SORCS2 S100A13 TECR TBX5 LYAR TIMM50 C20orf204 BPIFB4 PRR12 ENPP6 NLRP10 PLOD1 DIPK1C COPG1 AGFG2 ZNF133 MMP13 RNF112 RPTOR NME6 ZNF641 SLC25A2 ASCC2 ZNF609 GART CIAO3 D2HGDH CA6 LRRC45 ALG10B EIPR1 C1QL3 CCDC124 MEGF8 TENT5D FOXH1 COBL HYKK IGSF21 CIDEB CSNK1D SLC28A1 RSKR ITIH5 PNMA8B ACAD10 VMO1 GEMIN8 UBE2K PCDHB8 EIF3B U2AF1 NLRP2 GNLY ARX DDX43 SNORC RBM6 PODN INTS2 HNRNPA1L2 PCDHAC1 ZNF469 MS4A13 PLPPR5 VPS33B GOLT1A GYS1 ZGPAT PISD TRMT2B PPP2R1A PHGDH EXOC2 OGFR HCFC1R1 TBC1D3B TMEM163 ZNF831 APOBEC3F FRMD4B ISG15 KDSR RHCE HMGN5 SCP2 C1orf146 PRRC2C SLCO4C1 AGAP9 GBA1 PLXNA2 HMCN1 TSLIG1 ACADSB TIMM23 TRPC4AP NUPR2 ZNF276 UBR4 LTB KRT39 TSPYL2 PIK3IP1 POU5F1 GPAM PRX NSUN6 CCAR1 NPIPB11 NECTIN4 GON4L DDX51 GIGYF2 ACBD5 ATP6V1A THNSL2 FUZ SLC1A7 DOCK5 ZNF160 JMJD4 NFU1 KDM2B GPS1 BECN1 PDE1C SOWAHB WASHC1 ZNF444 AHNAK2 CHRNE SPINDOC FNDC8 HAPLN4 NACC2 GOLPH3L CDADC1 TMEM198 EEF1D SRGAP2 CCDC200 RRP1 GRHL3 CUEDC1 PGAP3 UBALD1 MISP ZNF91 TDRD7 FHL3 BPIFB1 TMED3 CELA3A TEX14 GLG1 ANAPC5 SMYD4 TBCEL HS3ST4 NPIPB9 VPS72 DCUN1D4 ABCC3 DCAF12 CEP295NL KLK7 TP53BP1 EML5 ZNF17 CHMP1A ST3GAL1 WBP2 DUS2 PSMA5 R3HDM4 GTF3C1 EVA1B ZYX SLC10A3 PLEK2 FOCAD NPFF KAZN HDAC6 EFHD1 MORC2 RING1 DPH1 PTPN6 ALDH8A1 ANKRD11 RGPD8 IRGM HAUS7 RAB2A GCSAML URGCP FAM53A OOSP4B METTL2A WDR97 SORBS3 FSTL3 TAOK1 ZNF264 DLG4 BANF2 MEAF6 FER1L5 SUPT5H CCDC8 FOXO6 SLC43A1 TNNC2 MALRD1 RAB4B RNF20 NDRG1 PMPCA MFSD11 ADK RNF113B YJEFN3 NCOA1 UBP1 MPPED1 CERS1 ATAD3C SIN3A NFATC3 SLC39A7 PROCA1 FAAP100 TECTA USP32 PRDX4 TMED10 ZMIZ1 ZHX3 FXYD5 CPT1A TXNRD2 PPP6R3 SELENOO PAPOLB PGBDF ICAM5 TAS2R4 CALHM2 NSUN4 FNTB RAG1 RBM25 TCEAL4 PELI2 COQ8B BCDIN3D COL16A1 DEPDC5 ZMYND12 BORCS8 RPS10-NUDT3 SLC22A25 PPIG KDM4B SRPK3 C10orf88 CHCHD3 UNC45A RSBN1L C2CD2 GLMP CPNE4 CHRM1 ZNF438 NPIPB12 PLCD1 PLPP7 COL7A1 PGAP2 RBBP4 TMPRSS15 CLIC5 WDR13 XKR9 AGBL1 SMN2 SMN1 NDUFA7 HEXA LPIN3 PDLIM2 PNPO TDRD9 MIGA2 CHST15 IFT25 HIRIP3 SNTB2 TAF7L NEIL1 FAM174C LIF ZKSCAN5 SERTM2 RTL4 ZNF225 ZBTB4 XPNPEP1 ADAM8 MS4A6E FMO1 SEPTIN5 NMD3 DEPTOR RRP7A FAM180A ADGRL1 OSBPL7 ANTXR1 ADAMTS2 ZNF625 INTS1 INSIG1 VAC14 EIF4G1 DCUN1D3 KCTD19 ITCH XDH OVCH1 SLC2A10 B4GALNT2 SLFN12L TLE2 ZNF329 LCAT SLC26A5 SRC SCART1 EMC10 KLHDC1 GM2A LZTFL1 RGL2 KLK12 TPPP3 SPMIP4 THBD PAPPA2 MED27 SLC2A14 KLHL17 APOM MAGEC3 GARIN1B LIMK2 NOX5 LIMA1 PUM1 FXYD6 IL23A FLII SEC14L4 YJU2 MAPK3 BAZ2A SLC44A5 UST ASMT TRERF1 EIF4G3 TRIM41 PLPPR4 MVP ZSCAN1 PGBD4 FMO4 GABRA3 SCTR SEL1L2 BCL2 APOB FGFBP3 PSPN SPTB
Column: 41593_2026_2432_MOESM2_ESM.xlsx-Supplementary_Table_4-Unnamed_64

Genes (1381): FKBP9 GNPTG KRT80 VGLL4 PLAU TRIM58 IZUMO4 DRC11 EXOSC2 ACAT2 FLVCR1 NPEPL1 PCDHGB5 LMAN2L COX6B1 UMPS CFAP144 SGMS2 IKBKB FOXO4 MRPS17 TRIM52 TEX46 RAB33A RBM5 SACK1F DYNLT3 FZD2 ETFDH DTHD1 PTGR3 ANAPC1 KIF27 RSPH10B2 PGM1 NDFIP1 XRRA1 CFAP97D2 ANKRD35 KRT23 C17orf100 HIF1AN TUBA4B CLPP CSRP2 C12orf43 KIF13A ZNF518B CEP170B SLC47A2 COPRS RWDD1 OBSL1 HEATR6 TRMT1 CNOT3 CYP24A1 PRELID3B PDIA3 ZFP41 H6PD MSTO1 TBC1D9B B4GALT2 MAP3K7CL DNAH3 LMF2 CCDC60 MKS1 PURB KCNRG TSPAN33 JPT2 ATP13A3 TYMP RMND5B HIPK4 PAQR4 CIMAP3 KDELR3 FKBP4 NEMP2 ITGAE PHRF1 FAM193A HSPA4L IFITM2 ZNF676 EIF1AX LAMB2 CD276 LRRC74B POP7 PCYT1B SLC9D1 CCDC157 TACO1 ELMO2 SEC16A TP53AIP1 FAM194C SLC30A6 RHPN2 STOML3 CCDC180 MORN1 NISCH ERCC1 RAB18 PPP1R42 AP4S1 MED24 GFER CYB561 ADA PALB2 C1orf87 ABCD1 CCL27 EIF6 TECPR2 CABCOCO1 HCRT CAPN10 CCDC149 DNAH7 LYRM7 ENSA USP40 CDC42BPG CCNL2 EFNA4 RHBDD3 TERF2IP PRSS33 ZNF324 ZNF391 TSPAN1 RBM41 ARFGAP2 ECT2L ZNF486 CYP46A1 GTPBP4 VSIG10L ZBTB34 PCDHGA8 DRC10 FOLH1 ABCF3 FANK1 FAIM PIDD1 CRB1 SLC6A20 PCDHB5 LRRC28 CEP120 ANGEL1 FAM227A CDC20B ENPP5 LRRC63 ADGB PRPF8 SELENON DRC8 IGHMBP2 ZNF837 EXOC3 SNRNP35 IL5RA LUC7L2 LDHD DDX23 DNAAF2 YEATS4 RHBDF1 PDLIM1 GIPR C8orf76 CATIP WDR90 EPC2 MYBPC3 ERICH1 SH3BGR MCMDC2 PLA2G6 TMEM67 ELOVL1 TMUB2 NR2C1 TEDC1 MLYCD DCPH1 PNMA1 COQ4 NEK4 B9D1 ZNF154 AMMECR1L SCNM1 NME7 SLC25A10 BBS2 TRADD ZNF175 FBXL6 ELOC PLEC ARMC7 ZNF540 RBM44 BIVM ACYP2 LRRC23 RSPH3 RTL5 CDK2 TOMM20 DNAJC1 SESN2 SLC16A11 GPHRB AUH DMRTC1 AIDA ZNF670 ADAP1 RHNO1 RNF26 ANKRD12 MROH9 PBLD ZCCHC7 AFTPH PRKAR1A RAB11B TMEM18 PARP3 WDR45 SH3BGRL2 IQANK1 TMEM230 CMTR2 QTGAL IZUMO2 CROCC SHQ1 TPGS2 ABHD14A HYI TSPO ZNF20 SLC22A14 ST6GALNAC2 CHN2 FAM216B SYTL1 MYDGF ATPAF1 MDM2 PPP2R5B ZNF852 RIBC2 ANKRD45 NUTM2G SMIM15 SNAPC4 TRIM66 FAM228A IKZF2 ZNFX1 NHERF1 TCTN1 INF2 RBBP8NL SHARPIN NTHL1 BCL2L2 HIVEP2 LRRC34 ZNF365 ENPP3 ZCCHC4 TRPV3 SLC35B2 C20orf96 PRADC1 PCARE ANKRD37 GPR135 RWDD3 NSDHL SEMA4A PTPRA ACTA2 FOXJ1 GPRC5D CDHR3 TNFRSF25 SIAH1 ATXN3 ZNF567 ATP6AP1 TMEM139 NRF1 CA5B TJP3 DCTN6 COL8A2 NRTN SDR39U1 ZNF132 TCP11L2 ARHGEF25 MED25 EZH1 LATS1 ZBTB41 CYGB BNIP1 CHST5 ZMYM6 RSPH4A ISG20L2 PAF1 STX11 MMS19 GPATCH11 PCIF1 MBOAT7 ZNF425 REELD1 PODNL1 TRA2A FBXL13 XRCC1 CHP2 CCDC81 SMIM38 TUBA4A CAPS2 WDR53 STK4 PNOC ADSL FUT5 MORN5 GJA5 MRPL15 AHCYL1 ANKZF1 C4orf33 PHOSPHO2 HYDIN KCTD17 WAPL SLC11A2 MAD2L1BP ATOSB MOCS3 DEMA1 IKZF4 TNFSF13B ZNF239 LEAP2 TAB3 ANKRD34B NPIPA2 FAM241B HAPSTR1 ZNF582 INAVA GAA MTPAP CSNK1E ATF7IP2 CSNK1G2 TRAFD1 USF2 ARV1 LAMC2 ZSWIM8 GDPD3 ARC CROCC2 DCDC1 POLRMT ANKEF1 CLK2 DEFB131B TTLL6 NICN1 AHI1 CDC42EP2 WDR4 TMA16 ZNF165 TICAM1 MRPS2 TTC1 CFAP52 NXF1 RABL2A PTPN7 ZDBF2 ABRAXAS2 KIAA1143 CCDC74B ZNHIT1 TRIAP1 CYP2C8 DOC2A PCYOX1L SLC10A1 RGPD2 USP35 ACAD8 PRSS22 EDC3 RXYLT1 FKBP8 CFAP47 SOX30 CHD3 C1GALT1 ZNF213 MAP9 UBR3 PACRG MCCC1 SLC1A5 ISOC1 PTPN18 ACOXL LAX1 DBNDD1 RNASEL BARX2 ZBTB17 ABITRAM PA2G4 PROS1 WHRN NDUFAF7 HMGCR CFAP45 FXN IQCE ZNF879 SOCS5 SPATC1 ILKAP SCIN DNAJC27 TINF2 BEGAIN LAD1 LYPLA2 HDGFL3 SOX12 RPE65 HADH MYEF2 MTLN VRK3 PRR29 RARA AK7 NUP62CL CFAP70 CLNK KDF1 STPG1 MRPL39 VASP BRAT1 ITGB1 IGF2R SPATA24 PNPLA1 CASP9 UBE2L6 SRR ANP32D CCDC74A FAM81B CD200 TBC1D10B KIAA2012 VCF2 LRCH2 DCAF12L2 WDR25 USP4 MGAT4B CFAP61 ACOT9 AFG1L ZNF575 VIL1 WEE1 RAB36 PYHIN1 PBDC1 USP51 NPIPA8 TTLL10 RWDD2B NOP9 STRN4 TSPEAR ACTR1B GSTM2 STK40 TRAPPC6B FAM161A TM2D1 TTC4 TEX264 GUCA1B TTC21A PSKH1 ACADVL MT-ATP6 MVB12A SLC38A3 CCDC66 TMEM190 SPATA18 SMIM19 ENDOU MXRA7 SLC30A5 KIF3B GPT2 RNF185 ZNF607 GAS2L2 OPN5 SERTAD1 DELE1 C12orf57 CDCP2 TMEM14C CAPSL ACTN1 PTGDR LTB4R STOML1 DESI2 ACTR1A WHR1 FOXN4 RSPH1 SAFB GTF3C3 OGG1 CDC42EP1 DYRK1B MT-ND2 IMPACT SGSH DNAL1 ZDHHC24 HDAC11 LEKR1 HNRNPL AOPEP TSSK4 KDM3B EFCAB7 UROC1 GOLGA8Q CCNO PIGN APTX ALG5 TDRD5 DGAT1 PCGF2 BTBD1 MECP2 BLZF1 GLTP RBL1 CIB1 MTMR6 RAB43 ARMH1 IFT38 FCSK RPL7L1 OSCP1 FHAD1 CD101 DYDC1 CD8A ZMYND10 BICRA APOBEC2 DUOX1 COQ3 DNAH10 REXO1 TSGA10 TMEM231 CLTB CANT1 ITGB1BP2 PPIF EPHA1 PWP1 TEKT3 LAMB3 UGDH GPR63 VASN TXNDC11 PCDHGA9 FAM163A NELFA SH3BP5L AP4M1 NOSIP MAT1A MTA1 PINK1 TMED6 CHPF SMARCA1 C7orf57 CALY DDR1 PIGC M1AP GALNS RBM12 DAND5 RNF4 SLC35E4 CCDC27 MRPS27 NUDT14 POMT1 EP400 RBBP9 ZNF775 CRYZ GPS2 TTLL1 UBAP2 CDKN1A MRAP2 DPAGT1 CREBZF GPX7 PABPC4 ZDHHC11 ABHD12B IFT43 KCNJ2 GRIPAP1 CDC73 SLC13A3 C5 ZNF354B PARP9 RILPL1 DERL1 FASTKD4 LOXL3 DDX42 HARS2 TTC23L GALK1 NUP155 ZDHHC16 RSPH9 TELO2 PIP4K2C TERF2 FOXJ2 SVOPL IFT122 MINK1 DNAJC13 KXD1 SYCE2 ZNF556 RECQL5 IL17RC SCO2 ALS2 SSRP1 MYOZ2 TTLL5 RNF215 IL20RB PHKG2 TEAD4 SETD1B L3MBTL2 TMPRSS13 ZBTB3 NFATC1 DGKG DEUP1 TICAM2 ETFRF1 UBN1 PITPNM3 TSNARE1 MITD1 MYH7B ANKMY1 C2orf81 ATP6V0E2 IFI27L2 SPATA9 EHD1 SDHB CRIP2 ZNF25 MYH15 SLC38A10 TRIM45 THAP10 ZNF44 NFKBIB NBPF3 ITGB1BP1 ZC3H14 P4HTM ZNF229 STK11IP GNA11 CLRN3 FBXO31 TRPT1 INTS5 GCNA EIF4EBP3 NCBP2 FAT1 MRRF TMT1B SLC35E1 HIPK1 SYNPO2L PHKG1 TMEM87A FBXL2 DZANK1 ARAP1 AQP6 KLHL15 MAP3K15 PSKH2 CCDC30 PCCB TCEANC2 NXF3 AVEN RNASEH2A EXTL3 MRM1 FAM117A ITGB4 EARS2 ZNF394 EFHC1 ENO4 CIMIP1 PKN1 MT-ND4 ULK3 BAG4 CLEC2A PCDHGA6 KIF17 COMMD3 SENP5 GCLC SH2D3A EP300 CFAP65 DNAAF4 SLC3A2 METTL23 LUM SCD FEZ2 CHFR SLX4IP ZSWIM2 USP42 SLC25A44 CAPS TBC1D19 STRAP NUDT21 CFAP96 CCAR2 A3GALT2 CDHR4 TGIF1 MAP3K19 ARPIN PTGES3 SERF1B OR2L8 HLA-C RECK CFAP53 ARSK DBNL CCDC40 TIPE3 CERK CEBPA AKR1D1 NAGLU TEKT1 SLC16A6 SKIL ZNF823 ENDOG NFIL3 GDAP2 C1QTNF12 INTS13 CYP11A1 CRY1 TMEM68 RAG2 SERPINI2 PITPNM1 SLC28A2 CACNG6 G6PD GLA MYB PTP4A2 GGNBP2 SNX19 NUDT16 TMEM150A F5 SEC61A1 ENO3 CENPS SCIMP LRRC46 SLC39A11 CHERP C16orf89 PTGER1 STRADB CCDC38 CLOCK AGBL2 DGKK GOLGA6A MRS2 SHFL CNNM4 RSPH14 CDT1 MB LRRC9 XKR8 APOBEC3C PHLDB1 SMCO2 LSMEM1 CHKA PPP3CB DNM2 CALML4 NUDT17 NGRN RRAGB ETAA1 EFHB CDRT4 ZNF566 NANOS1 IRGQ RNF123 GCAT ASB14 ZBTB18 SGPP2 ENDOV CCDC57 MLLT1 ZBED5 BAG5 ARFIP2 ZNF724 GRIN3B TIGD4 MRPL21 MUC1 TOMM5 ARMC9 SEC13 PRICKLE3 AXDND1 EIF3J VEGFB RHBDD1 TANGO2 C22orf15 RNF25 TMEM35B GON7 ABCC1 TIMM23B RRP8 RARB LSM14B IFIT2 ARMC10 UBIAD1 LYNX1 EIF2B1 SNRPG FRMPD2 PANK1 ZNF232 OTUB2 HEATR5B FARSA BOLA3 SMARCC2 RNPEPL1 PRRC2A SCAF1 GINS4 PNMA8C CDKL1 SNAP29 TMEM127 SDC1 FYCO1 CRYAB IGSF9 DNAH12 ACTR2 TRIM23 FAM47E DYRK3 CPLANE1 UBXN11 DNAH1 C8orf89 NTF4 COMMD7 TBC1D2 RPAP1 LRRIQ3 NSMF C2 HIVEP1 GTF2H4 SLC10A6 PNMA8A WDR73 ZNF440 TSNAXIP1 VWA3B SMYD5 HADHB TOGARAM2 GALC MTFR1L BIN3 MYLK3 KREMEN2 EMID1 ANKRD53 SIGMAR1 NEK5 SRP9 AKAP14 YTHDF2 ABHD5 STAP2 OR51B5 TOMM7 RTKN DRC7 THEM6 RBCK1 ZNF836 LSS MRTO4 DAW1 SRP72 VWA5B1 MUC13 CPLANE2 MCTP2 NDOR1 CRYBB3 SIAH2 SPAG16 BACC1 ALOXE3 DFFB AKT1S1 TMEM25 OAS2 NYAP1 AKAP8 MICOS13 LMF1 DSE FAM174B SLC48A1 ZNF713 CDNF STYK1 OTUD4 KIAA0319 GET1 RABL2B SNU13 IL13RA1 MRPL4 MYH6 TEKTL1 TADA1 DOHH SCAI POR SULT1A2 OR52E4 PEPD SPAG8 RNF187 MTMR8 DYNLRB2 SNTN PARP10 FABP6 TMF1 GJC3 TOGARAM1 DDB2 CDK7 TPPP GALR3 TPD52 PFDN6 CC2D2A B3GALT2 PLK3 NOXA1 SERPINB1 MEIG1 ACSS2 GFOD2 BRAP PSMD13 HPCA TUB VWA3A CARM1 NAT9 CRADD PIGS NMI CFAP99 PQBP1 TMEM256 CEP95 TIMP1 RNF208 NIPAL3 DDX20 CTF1 ANKAR LRRC69 DPY19L2 WBP1L PIGV FAM120A BEST4 DHRS12 SAXO4 CLCN6 MFAP3 EFCAB12 PCNX1 CDK16 HMGA1 CCS FCF1 PPAN CBY1 CCDC158 TUBB4B GNPDA2 SLC6A6 POGLUT3 GALT PTGR1 DDX25 UQCRC1 EIF5A2 ZNF212 EML2 MED11 SLC38A12 CAPN14 HS6ST1 CCDC17 ADAMTSL4 MED12 PLSCR2 PTK2B CFAP44 PHF7 SIAH3 FBXO6 LCTL NMRAL1 RNF11 NUP133 RSPH10B PKP3 REP15 TRMO ANAPC4 CFTR EFCAB11 SLC2A4RG PSMD3 TOMM70 KNDC1 NDUFS3 ZNF333 ZNF138 SETX TSR1 ZSCAN21 ZCCHC3 IKBKE EHHADH DAG1 ASCC1 SIRT7 ZSWIM9 FGL2 EDRF1 MUC6 RTL8C ANKRD26 TAGLN2 BBX DNAH2 NEK1 C2CD2L MTF1 WDR33 CTAGE4 HIPK3 ATOX1 OR2T11 GGA1 SLC9C2 LCK PIGM FUT6 RRP1B CENPX MOGAT1 HNRNPA3 TASP1 PIN4 GTF3A TNFAIP1 LRWD1 UBTD1 ATP6V1E1 CMPK2 COQ10A CYB5D1 C19orf44 STPG4 OSTN MTFMT NUP188 SPAG17 SPCS3 PPP2CB TTBK2 DCAF4 SOAT1 SNX11 ZNF813 CCR6 ZNF681 NEK10 MRPS7 PEBP4 PTPN2 STIM1 EVC CD72 EMC8 IFT52 CDC42EP3 SNIP1 WDR47 ZNF234 CLBA1 MBD3 ZNF768 ARAF FSAF1 TMEM59 LRIF1 RBM15 REXO4 N4BP1 SLC71A2 HEXIM2 TCHP RFX2 KPNA4 CD82 CREBL2 ASXL2 HMGN4 CAVIN3 HID1 DDRGK1 SENP1 PRXL2C SLC14A2 NIPSNAP2 PIERCE2 CALR3 PEX5 OSBPL2 TESMIN AMZ2 TMEM86B MAPKAP1 CHIC1 MAN1B1 LMTK3 NUBP1 ZNF624 TMEM141 TBX19 ATAD3A CDK9 MTMR3 HAUS4 NEK11 NME9 IPCEF1 DHX58 PSG3 MFSD6 SURF6 RUVBL2 GPR107 FLYWCH2 FGFR4 GRN BCLAF1 EFNA3 TNNT3 MANSC1 KAT8 AP5Z1 TBCCD1 SLC22A5 ZNF502 SACK1B MGAT2 SMIM22 WDR93 MAPK15 PHIP TRIM11 PPM1B PPP1R18 SDSL SYNGR3 PIERCE1 CDK11B ACBD7 TEX261 TIGD1 DYDC2 CFAP100 PPP1R9B SCRN3 MISFA MICU2 NUP205 CTTNBP2NL UNC119 CEP131 ABHD15 LMNTD1 KDM4A CLDN6 RAF1 MIF4GD CABIN1 SETDB2 RHD IFT56 GCC2 UBALD2 RPGR DUSP26 DDX54 CFAP43 LDOC1 OSER1 ZBTB25 TMED5 DLEC1 CUTC SPACA9 THAP4 PPME1 MMACHC WFDC10B ARFIP1 USP14 RAB5C DNAAF1 NT5C2 ARL6IP5 C11orf16 SMPD1 NAP1L1 DRC12 TMED2 PPP1R3E PPP1R3A CD300A PHF1 LRRC71 HEMGN DMAC2 UVRAG MAN2C1 PLCXD2 GMNC ACRV1 SH3BP4 LENG9 ZC3H6 MKRN1 MAIP1 ZYG11A OSGIN2 NBPF14 VPS26C TCEA1 ZBTB48 MAPK10 ZNF223 MTO1 PPP1R11 ATP6V1H GBP2 SIRT2
Column: 41593_2026_2432_MOESM2_ESM.xlsx-Supplementary_Table_4-Unnamed_65

Genes (10): LOC102724197 CPAMD8 SNED1 RXFP3 S100A12 ZSCAN5B GATA5 OR52K1 OR51D1 HCAR2
Column: 41593_2026_2432_MOESM2_ESM.xlsx-Supplementary_Table_4-Unnamed_66

Genes (256): SERPINI1 PCDHA11 DPYSL4 GOLGA6L7 HEPACAM2 LRRN1 SLC25A18 NHLH2 KLK1 MYT1 CLEC4G HTR3A HTR1E HECW2 NKX6-2 FNDC5 CHRNB2 HCRTR2 PLPPR1 NEUROD1 CDH10 SYT11 JAKMIP1 CNTNAP5 DEFB131A ACVR1B CASP3 GOLGA4 DRAXIN AMACR RALYL CCL26 MID2 TLCD3B BICD1 LYPD1 JPT1 BASP1 CHGB SCN3B MBOAT2 DCX CECR2 SYT7 RPH3A PUS7 APOBEC4 SLC68A1 DUSP8 ADAM11 PPP1R17 PPM1E GRIK2 SLC17A5 SCARB2 FRMPD1 RPS6KA3 HDGFL1 CYB5R4 DCTN2 P2RX5 THOC5 NTRK3 MTMR9 ATP1B3 NEUROD2 FREY1 OLFM1 PRDM8 ECE2 HCN1 MAFB EPHA5 GRIA3 ZC4H2 TBC1D25 KCNB1 SPRN SEMA3A LRRC7 ASIC3 RBFA RTN2 SCRT2 TMEM131L MMGT1 ANKRD28 LHFPL3 C1QTNF3 CADM1 AP1G2 LIPC GFY CNTFR ICA1 ASTN2 FRMD4A ST6GAL2 GABRG2 PLD5 CXCR4 EPB41L3 PTPRO ABHD2 NSG2 CACNG5 GADD45A CELF3 XKR7 TNIK LANCL1 KLHL35 PIK3R3 SERINC1 DDN CEP15 FKBP1B ELAVL2 KCNG4 RAB6D SCN3A MEIS3 PGBD5 SCN5A CACNA1E BHLHE22 NALCN TMEM132E TLX2 LRRD1 CAMK4 ST18 C3orf80 PHC2 PRPH S100A10 SLC35F4 GPR85 CHRD SMAD1 TCEAL6 TINAG TXNDC16 GOLIM4 NEFL CLGN ZNF208 PNMA2 IGFBPL1 AMH C1orf216 AMER3 FSD1 TUBB2B MAB21L1 OR13C2 SCN10A CDK5R1 CCDC85A BRINP1 NRXN1 TTLL11 SHF FAM171A1 NEFM BAALC RSRC1 CERKL MPP2 STX2 CHRNA3 LAS1L LRTM1 PHOX2B TSHZ3 NPTX1 DYNC1LI1 GALNT9 IGSF9B NCOA2 LGI1 TMEM196 RCOR2 ADAM7 SULT2A1 SHH RAPGEF6 ANKRD55 CCSER2 KRTAP5-8 SCG3 NRN1 PCBP4 CBFB UCN2 APLP2 IER5 PCDHB10 ZNF385A ZC2HC1B DGAT2 TRIM9 SLC45A3 EIF4EBP1 ARMH2 VSTM2A FAM167A SCRT1 AMER2 FAM219A AKAP12 KCNK10 MINAR1 NRSN1 C11orf87 ADISSP ST8SIA5 TUBB3 INSM1 FCHSD1 GRM8 GALNT15 SLC25A51 FBXO10 LGALS13 KRTAP5-2 RALGPS2 CSMD1 PPDPFL ADD2 ALCAM ACKR1 CLDND1 NUAK1 TMEM169 SPMIP6 MAN2A1 INSM2 IMPDH1 SEMA7A THSD7A GNG4 STMN4 LMBR1L AKAIN1 P2RX2 NRG3 PALM C14orf132 SHOX2 PTPRH CLCN4 AFAP1 PRCD KCTD16 KCNH4
Column: 41593_2026_2432_MOESM2_ESM.xlsx-Supplementary_Table_4-Unnamed_67

Genes (477): CEP112 CENPO BARD1 CDCA3 FANCI PCNA MAST2 CENPA DTL TUBA1B SMC4 POLQ C5orf34 TNFRSF13C ORC6 IL36G ZDHHC13 GEN1 IBSP CENPP NUF2 TOPBP1 MYBL1 DENND5A FANCD2 NCAPD2 SEPTIN10 CASP8AP2 LIN54 DZIP1L UBR7 ZNF83 USP1 TUBB6 CHEK2 UBE2C SGO1 CBX5 SPC24 DHRS4L2 ASPM SMC2 CDC25A FIRRM UBE2T CEP128 GLYATL2 SMC3 PBK PIMREG FANCA UGT2B11 ZNF66 RFWD3 KIF23 BUB1 MND1 GSTCD HP1BP3 STARD8 UXS1 CDC7 STAG1 PHTF2 KIF15 GAS2L3 AURKA KIF4A CCDC14 WDR76 DMC1 CDC5L MTBP SLC25A40 BCL2L12 BORA HACD3 UBE2S KANTR YPEL1 TEX30 PHACTR4 ESCO2 CPS1 PSIP1 MTCL2 GGH PLK4 ANLN RIF1 PHF19 KIF20B RNF168 SCMH1 NMU ZMYM1 KNTC1 CEP192 IQGAP3 SPC25 CEP295 SMPD4 SMC1A XKR5 CENPC RECQL4 KPNA2 KIFC1 RHEB FAM111A MTFR2 WRAP53 NCAPH2 PCBD2 HAUS1 TUBGCP3 PCLAF CKS1B DEPDC1B VRK1 CENPQ TOP3A ZNF519 RACGAP1 KIF22 ZNF367 RAD18 POC1A ZGRF1 OIP5 MIS18BP1 KIF2C SPDL1 SNUPN MCM8 CDK1 FAM110A CKS2 SKA3 MGME1 DHFR ZFP82 TK1 CCDC34 ZNF331 KCNA3 C9orf40 CENPE LMNB1 KMT5A NUP50 PKMYT1 KATNAL1 MYBL2 ZNF682 DIAPH3 UHRF1 SCML2 CGB3 ZNF215 NANP DEPDC1 ARHGAP19 ZNF93 TAF1L C18orf54 NCAPH PRIM1 DSN1 TMPO PDS5B ZNF714 ORC1 KIF18A NEIL3 REEP4 CENPH MXD3 MASTL G2E3 GINS1 CLN6 CMC2 CHEK1 AURKB POLD1 TYMS ITGB3BP XRCC3 SHCBP1L ST3GAL3 HMGN2 MSH5 PKN3 ZNF730 CDCA8 HSD17B11 USP13 DEK CKAP2 MKI67 SKA1 BRCA1 CPAP TCF19 GMNN ZNF43 HUNK TROAP ATAD5 HSDL2 PDCL2 DLGAP5 MCM4 KIF11 BRI3BP CCDC18 IKBIP HMGXB4 FANCM CEP55 TMEM237 LIN9 CLSPN MCM10 CTCF CHTF18 NUSAP1 ARL6IP1 CEP70 ARHGAP11A RUMY4 SUGP2 SIMC1 SHCBP1 SLFN13 SCARA3 EEF1AKMT2 LIG1 DCP2 KCTD9 BIRC5 KNSTRN BRCA2 ECT2 NCAPG2 APOLD1 RUMY3 CDKN2C CNTROB RAD21 XPO1 FBXL5 PCNT CCNE2 NEMP1 XYLB CENPU NDC1 RANGAP1 PMFBP1 POLE WDHD1 CIT CNTRL POLH CEP44 FOXM1 NUP35 MELK ZNF695 CDC27 CTDSPL2 REXO5 FEN1 TOP2A ESPL1 ANP32E PTTG1 SLC20A1 CENPI LMNB2 STIL RFC3 SGO2 HAUS8 CKAP5 NASP PIF1 OPRD1 TICRR PRR11 NUCKS1 CEP85 FBXO5 POLD3 CCER1 TIMELESS METTL4 AR CCDC15 XRCC4 TDP1 AP3B1 RAD51AP1 ZNF85 ZNF569 CHAF1A RAD54B CNTLN DNMT1 TBC1D31 MZT1 CCNB1 CDKN3 CABLES2 CSE1L AVP CCNA2 SAE1 HMGB2 CEP78 SUN2 NEK2 LIN52 ZWINT GABPB1 PSRC1 CCNF FZR1 OXCT1 ALDH16A1 BUB1B SAPCD2 RCC1 MCM3 CBX1 CEP135 RTKN2 CDCA4 ARHGAP11B NCAPG E2F8 SPAG5 C21orf58 CEP97 RAD51 ZNF732 C2orf69 OXTR LRR1 LCORL CENPN EXO1 DSCC1 ZNF354C CCDC150 EME1 CIP2A CCNB2 NUP85 RAD54L TUBA1C RFC4 CEP57L1 TONSL SACK1D E2F7 KIF14 DONSON MAD2L1 E2F2 TPX2 FANCC MMS22L TAF5 NUMA1 POLA1 ANP32B RRM2 ERCC6L CEP89 RUMY1 NCAPD3 ZNF90 OMD HMMR TRIM59 PAK6 CDC45 SP3 POC5 RMI1 POLE2 TTF2 ZWILCH PARP2 KNL1 NDUFAF6 CDCA2 CENPF FANCB NSD2 CENPM ARHGEF39 HJURP KIF20A CENPK DCAF7 ACYP1 KBTBD2 FRMPD3 CDC25C PRC1 ASF1B PRIM2 TOE1 AFG2A FBXO43 RDM1 MLH1 BLM CCDC77 WDR62 DDX11 DTYMK FANCD2OS DBF4 ATAD2 CENPL SUPT16H RUMY2 PLK1 CKAP2L TACC3 CDCA5 PSMC3IP PTPDC1 XRCC2 KIF18B FANCG CCNE1 NDE1 HAUS3 DBF4B TRIP13 HYLS1 ZNF492 CDK19 INCENP GTSE1 IL26 NDC80 PARPBP KIAA0586 VANGL1 TMEM143 CDK5RAP2 SCLT1 CDC6 TTC28 CEP72 FAM111B POLA2 CDC20 TTK CKLF DDX39A CYS1 SKP2 DDIAS EZH2 DNA2 SKA2 SERTAD4 RRM1 TRAIP
Column: 41593_2026_2432_MOESM2_ESM.xlsx-Supplementary_Table_4-Unnamed_68

Genes (490): UNC5B ERCC3 HPCAL1 AGMAT OPTC UBE2F RAP1B PEX39 PROSER3 FRMD1 AGA SH3RF2 CPTP CYP4F3 RGPD1 MYO6 URB2 RASSF10 CADPS GRIN2D MGAM KAZALD1 F12 GPR142 VIPR1 FEM1B PNP EFNB3 EXT2 TRIM21 SHMT2 TSSC4 ADGRF3 GLT8D1 VMA21 TLCD4 SHROOM2 ACE POTEE IDH3A GID4 EPHX1 CYP21A2 NEUROD6 DPH2 ZNF528 PAPSS1 ZNF696 SLC6A5 SPAM1 TCTN2 CTAGE8 SLAIN1 CHD7 TRPV5 LRRTM1 RPS6KA5 SPTBN2 PPP1R3D LCN10 SLC25A19 SHLD3 INKA2 SVIL SLC25A53 TMEM184A TCAP ENKD1 FMN2 CIMAP1D EME2 CTH MAPKAPK5 NPIPB6 SEMA6B KLHL30 ATPAF2 STX1A CNGB1 ZNF560 CDYL GTF2H2C DPP6 AKNAD1 NR1H4 PIN1 ATF5 USP44 ADPRHL1 TCF24 EML1 CYSRT1 RBP7 ZNF648 INTS10 FITM2 VSIG1 ASAH2B ANGPT1 SLC52A3 SOWAHA CHRNG CPT1B CLDN4 OPN4 TLR9 TRMT2A TMEM217 PRG4 STK36 CCDC62 SLC15A5 PENK NUDT13 WIPI1 MAPKAPK2 SEPTIN11 TNR SLC12A3 SYNE4 GDE1 EPGN SAXO6 PRXL2A FECH CORO2A CCDC188 B3GNT4 SCLY VIPR2 SLC26A8 XPO5 TAL2 CYB5R5 KRTAP5-10 PNLDC1 GTF2IRD1 EHMT2 KLHL4 CHST11 NLRP9 ABHD12 ABHD14B GLB1L ADIPOR1 PTPN3 VWA5B2 UNC80 FGF8 ZNF548 PIP5KL1 SHC2 IPPK SEMA5B UTP18 UBAP1L NHLH1 PER2 FGF22 SH3PXD2A SLC29A3 LDB3 HIP1R SAA4 PKHD1L1 GRM1 CDH23 TPH2 ATP8A1 CDH15 GPR22 BCO1 MUC5B PCP4 NECTIN1 CALCB KIF24 AFDN SHKBP1 SMPDL3A HDAC1 RNPS1 CBFA2T2 ARHGAP9 ABR L1TD1 PGM2L1 ME2 RFFL KIAA1958 PACC1 PACRGL SLC14A1 CYP3A4 DHFR2 HAS3 LCLAT1 SRRM4 EDA2R FAM124A SLC39A8 RBFOX2 LRG1 SLC25A27 TMPRSS4 RAB3B FBXO3 HDAC10 MYO15A CTBS RNF182 NXT2 STRBP NABP2 DHCR24 NRCAM CLPSL1 SNX22 CD8B2 MYO16 ZNF185 BCL2L1 PDE9A OS9 ACTN3 KSR1 ADGRD2 TRAPPC12 PRPF19 DDX10 PIWIL4 HSD17B7 TAF4B APBA3 RALB BAZ1A MIB1 B3GALT5 ACE2 PLIN4 C6 LYSMD2 RDH12 AGPS RFLNA NPIPB7 CRX RYR3 ALDH4A1 FBXO32 ALMS1 BCL7B STK31 ATOH7 SUN1 ZNF808 ASAH2 RNF138 NRXN3 FHL1 DNAJB4 RFC2 MREG TNC PDZD7 LEFTY1 C10orf105 ZNF687 PCDH15 GADD45G CTDP1 SERF1A TMCC2 IGSF5 GLYR1 LTC4S NHSL1 THEMIS L3MBTL4 MTA2 RAB11FIP1 ADRA2C ATP11A GPN2 FAM177B LEMD2 AHCY HES6 MFAP5 CC2D1A RAMP1 SERPINF2 MRPL44 STK33 APEH ZFP28 SSTR2 DENND4A LRRC52 CTSK TMEM253 OR2C3 GRXCR1 NAA11 KLF15 GOLGA8K TMEM69 BACH2 ANGPTL5 NPM3 FBXO25 LIPA HEATR5A IRAK1BP1 PPFIA4 SPATA46 FAM91A1 PSG1 TDRD1 KCNK17 SEZ6 ACTR5 FTCD KIF1A PCDHGA11 OTUD7A SFTPD PDYN GALNT6 LRRC3 CD80 TTC7B TAS2R19 ARSA BLTP3A ANKRD65 TBC1D30 SLC24A2 LMNA SEMA3G PRKAA1 MYPOP OR5V1 SCN1B AIPL1 TEP1 DNAJC11 LGALS3BP PLEKHG5 SNTA1 ADGRL3 RBM19 TMEM164 NAIF1 MPV17L2 GJC2 RAE1 ATP8B2 DDHD1 KCNH8 TUNAR ZNF765 GATA1 CCER2 MARK4 TADA3 FAM180B GPX3 SHANK2 KIAA2013 LAMB4 TOM1L2 C1orf174 ZNF555 BST2 PPM1M MYO3A NEURL1B CEBPG SYBU BMP8A RGP1 DISC1 TRAPPC6A UBE2J2 NPAP1 BBS7 SPMIP1 WNK1 PRRT3 KCNC4 VPS8 B3GNT2 CYP4F22 TCERG1L TSC1 YPEL2 THSD7B PACSIN1 HSPB2 AGTRAP FSD1L ENAH CCP110 SLC2A4 WDR35 RDX MAPK8 EYA2 RNF141 CNR1 NR1I2 GRK2 BCL7A BARHL1 TMEM150C TMPRSS6 HRH3 TRPC5 DCST1 ZNF710 ABCA5 CDYL2 ZDHHC4 RIMBP2 ESPNL ICAM3 GRM4 C5orf22 NIN USP24 SENP8 DNASE1L2 METTL22 CETN3 ZNF574 ATP6V0D1 SIRAL1 AANAT PGAM5 OXCT2 ADAM12 SSC5D ACOT1 C7orf25 SLC7A13 CRYBB2 HRAS ANKRD30A PSMB7 RGPD3 PSMF1 ARHGEF3 CRPPA GPATCH4 NPHS1 ALDH9A1 ZNF157 BST1 GRIN2C CHIT1 C12orf56 PORCN SPATC1L DOK1 MEPCE SBNO1 SERP2 CASP5 NNAT TOR2A PLPP4 RUFY1 HBB TEC HK1 CASZ1 CIB2 ABTB3 TAFA4 WWC1 CBFA2T3 KIAA1217 FAM184A PSTPIP1 TARBP1 B3GAT3 BCR DDX19A CDK5
Column: 41593_2026_2432_MOESM2_ESM.xlsx-Supplementary_Table_4-Unnamed_69

Paper: PMC13724278 (part 8 of 12)
